Paper: PMC3145627
Source: Rummagene, which extracts columns of genes from supplementary tables. Genes are given as human symbols even where the study used another organism, and not in the table's order.

Column: pgen.1002198.s010.docx-0-Gene
Caption: and Norwegian [17]–[19] individuals genotyped with the MetaboChip (Materials and Methods, Table S6 and **Table S7**)  Association results in the Finnish and Norwegian individuals. The table describes the association results for all SNPs in the diabetics and non-diabetics Finnish and Norwegian samples.(DOCX)  Click here for additional data file
Genes (5): APOB APOE LDLR PCSK9 SORT1

Column: pgen.1002198.s007.docx-0-GENE_NAME
Caption: two categories, yielding 10 variants (in APOE, APOC1, SORT1, APOB, and PCKS9) with P<0.1 (**Table S4**)  Case-control association analysis results. Association signals showing a p-value<0.1 when comparing individuals with high and low LDL values.(DOCX)  Click here for additional data file
Genes (5): APOB APOC1 APOE PCSK9 SORT1

Column: pgen.1002198.s006.docx-0-Gene; pgen.1002198.s005.docx-0-; pgen.1002198.s004.xls-Supplementary_Table_1-Gene
Caption: to the low LDL-C group, similar to the observation by Johansen and colleagues [9] (**Table S3**)  Enrichment of rare variants (MAF<0.01). The table lists the number of carriers of coding mutations (MAF<0.01) for each gene in individuals with high or low LDL-C levels. Shaded rows indicate whether a trend for enrichment is observed, although significance was clear only at APOB.(DOCX)  Click here for additional data file
Genes (9): APOB APOC1 APOC2 APOE B3GALT4 B4GALT4 LDLR PCSK9 SORT1

Column: pgen.1002198.s008.docx-0-Unnamed_0
Caption: SNPs that were genotyped, 1,868 passed quality control filters (see Materials and Methods and **Table S5**)  Statistics of detected genotyped and imputed SNPs for each region (+/−250 Kb from gene's transcript). The table summarizes the variants detected and analyzed in each step (sequencing, genotyping, imputation) for each gene.(DOCX)  Click here for additional data file
Genes (6): APOB B3GALT4 B4GALT4 LDLR PCSK9 SORT1
